Gene lists read by software from the paper's tables and supplementary files (Rummagene). Names were converted to human gene symbols, whatever the organism studied; row order is not kept.

Genes (7): ATM ATR MDC1 MRE11 PRKDC RAD17 RAD50
Column: ijms-13-11569.nxml--DDR_factor
Caption: to the conclusion that DNA damage response factors are inconsistently detected in micronuclear DSBs (**Table 1**)  Summary of DNA damage response (DDR) factors detected inside micronuclei by different authors (“-” stands for not analyzed, “✘” stands for not found, “✓” stands for found)ATMDNA-PKcs53BP1MRE11MDC1RAD17RAD50ATR

Paper: PMC3472763
